Source: Rummagene, which extracts columns of genes from supplementary tables. Genes are given as human symbols even where the study used another organism, and not in the table's order.

Genes (348): ABHD17B, ACBD6, ACHE, ACOT7, ACTA2, ACTN1, ADA, ADGRB2, ADK, ADNP2, ADORA2B, AEN, AK3, AKR1B10, ANKRA2, AP1S1, AP3M1, AP4E1, APAF1, ASCC3, ATOSA, ATP5F1E, ATP5IF1, ATXN7L3, AUTS2, AVPI1, BAX, BAZ1B, BBC3, BCL2L1, BCLAF1, BLOC1S2, BMAL1, BNC2, BOP1, BTBD10, BTBD19, C17orf100, CCBE1, CCDC51, CCDC9, CCN2, CCNG1, CCS, CD70, CDC42BPA, CDH11, CDH8, CDIP1, CDKN1A, CEP83, CERS5, CES2, CHST14, CIAO2B, CITED4, CKAP2L, CKS1B, CLBA1, CLP1, CMTM4, CNTRL, COBLL1, COL7A1, COMTD1, COX7A2, CRIPT, CROT, CSF1, CSPG4, CTHRC1, DAB2, DACT3, DDB2, DDIT4, DDR1, DENND2D, DERA, DHCR7, DHRS1, DHRS2, DHRS3, DHRS7, DNAI3, DNAJC18, DNAJC8, DRAM1, DRAP1, DTWD1, DUSP11, DUSP7, DYRK3, EDA2R, EML2, ENDOD1, EPSTI1, ETV7, EXOC2, FAM13C, FAM20B, FANCC, FAT1, FAXDC2, FBXL18, FBXO22, FEN1, FLRT2, FST, GADD45A, GDE1, GDF15, GFPT1, GLIS2, GNAI1, GNB1, GPC1, GPR155, GPSM2, GRHL3, H2AC17, H2BC21, H3-3B, H3C10, HDAC5, HES6, HIBCH, HMMR, HROB, HS1BP3, HSPA4L, IER5, IFT56, IGDCC4, IGFBP7, IGFL3, IKBIP, IL11, IL1B, INCENP, INPP5B, INSIG2, IQCB1, IRF2BP2, ISCU, KIAA0586, KLF12, KLF3, KPNB1, LDB2, LIF, LIMK2, LMO7, LOXL4, LRPAP1, MAGOHB, MAMDC4, MAP6D1, MAST3, MCC, MDC1, MDM2, MDM4, MEX3B, MFAP3L, MGST2, MICAL2, MKLN1, MKNK2, MKRN1, MLF2, MLST8, MOB3A, MOV10, MRPL36, MTERF2, MYO6, NADSYN1, NCAPD2, NDUFAF8, NDUFS6, NEK8, NF1, NFATC4, NFKBIA, NFU1, NFYC, NIBAN2, NIPAL3, NIPSNAP2, NOTCH1, NRP2, NT5DC1, NTPCR, NUAK2, NUDT8, NYNRIN, OGFOD2, OPTN, OSBPL3, OSR2, P3H2, PACSIN3, PANK2, PARP12, PBXIP1, PCNA, PDLIM1, PEAK1, PERP, PGBD2, PGF, PGPEP1, PHPT1, PIDD1, PJA2, PLEKHF1, PLEKHF2, PLK2, PLK3, PLK4, PLXNB1, PLXNB2, PML, POLR2A, PPM1J, PPP1R12A, PPP1R3C, PPP4R3A, PRAG1, PRKCI, PRKX, PSD3, PSTPIP2, PTPN12, QKI, RAB10, RAB3A, RABGGTA, RABL2A, RABL2B, RAD23A, RAD51C, RASA1, RASA3, RCC2, RELB, REV3L, RND3, RNF121, RNF13, ROM1, RPA1, RPL23A, RPS19, RPS27L, RRAD, RRM2, RRM2B, SCIN, SEMA3C, SERPINE1, SERTAD1, SESN2, SFT2D1, SGCB, SIKE1, SIRPA, SLC20A2, SLC25A13, SLC30A1, SLC4A11, SLC7A5, SLFN11, SMARCA1, SMC6, SMG9, SOD1, SPAG4, SPATA18, SPECC1, SRGAP1, SRPX2, SRSF3, SRSF5, SSR1, STARD4, STAT3, STEAP3, STK11, STPG1, SULF2, SUPT7L, SUSD6, SV2A, SYTL3, TBC1D22B, TBL1XR1, TCAIM, TCF3, TCF4, TEP1, TEPSIN, TFAP4, THOC3, THSD1, TIGAR, TINF2, TJAP1, TKT, TMA7, TMEM8B, TNFRSF10A, TNFRSF10B, TNFRSF10C, TNFRSF10D, TRAF4, TRIAP1, TRIM24, TRIM5, TRIP6, TSKU, TSPAN6, TTC19, TTC23, TTLL1, TXN2, UFSP1, UNK, UQCC1, USP4, UTP15, UTP3, VOPP1, VRK1, VWCE, WDR19, XPC, YBX3, ZBTB4, ZC3HAV1, ZNF219, ZNF337, ZNF37A, ZNF436, ZNF440, ZNF488, ZNF784, ZNF79
Column: supp_gkv284_nar-03119-d-2014-File009.xlsx-mRNA-Human-GeneName
Caption: SUPPLEMENTARY DATA

Paper: PMC4482066
